Gene lists read by software from the paper's tables and supplementary files (Rummagene). Names were converted to human gene symbols, whatever the organism studied; row order is not kept.

Genes (12): SIRT6, METTL3, SIRT3, SIRT2, HDAC2, YTHDF2, SMYD3, SIRT1, KAT2A, HDAC3, IGF2BP2, SIRT7
Column: biomolecules-15-01255.nxml-Table_1-Modification_Type

Paper: PMC12466977
